Paper: PMC11320322
Source: Rummagene, which extracts columns of genes from supplementary tables. Genes are given as human symbols even where the study used another organism, and not in the table's order.

Column: mmc2.xlsx-Sheet1-Resveratrol
Genes (317): AAGAB, ABCB1, ABCC3, ABCG2, ACE2, ACTA2, ACTG2, ADIPOQ, ADIPOR1, ADIPOR2, AGT, AGTR1, AHR, AHSA1, AKT1, ALPP, APAF1, APOB, APOE, APOM, AR, ATF6, ATG5, ATM, AXIN2, BAD, BAK1, BAX, BBC3, BCAM, BCL2, BCL2A1, BCL2L1, BCL2L11, BDNF, BIRC3, BIRC5, BMAL1, BMI1, BMP2, BRCA1, BRCA2, BSG, BTK, BTRC, C5AR1, CA2, CALCA, CAMK2G, CAMP, CASP3, CASP8, CASP9, CAT, CCL2, CCL20, CCL22, CCL3, CCL5, CCNA2, CCNB1, CCND1, CCND2, CCNE1, CCNE2, CCR2, CCR6, CD28, CD320, CD33, CD80, CDC42, CDH1, CDH5, CDK1, CDK2, CDK4, CDK6, CDK7, CDKN1A, CEBPA, CFLAR, CHAMP1, COL2A1, CREBZF, CRP, CRTC1, CS, CTNNB1, CUL5, CXCL10, CXCL8, CYBB, CYP19A1, CYP1A1, CYP1B1, CYP7A1, DCTN4, DDIT3, DDX5, DES, DNM1L, DUOX2, EDN1, EGR1, EIF2AK3, EIF2S1, EIF6, ELN, ENTPD5, EPHB1, ESR1, ESR2, ESRRA, F3, FAS, FGF2, FLT1, FOS, FOSB, FOXC2, FOXO1, FOXO3, G3BP1, GAA, GCH1, GDNF, GJA1, GLUL, GPX1, GPX4, GSK3B, GTF2H1, H2AX, HERC5, HGF, HIF1A, HMGB1, HMGCR, HMOX1, HSPA5, ICAM1, IGF1, IGF1R, IL10, IL17A, IL17B, IL1A, IL1B, IL4, IL5, IL6, INS, IRS1, ITGB1, IZUMO1R, JAK1, JAK2, JUN, JUNB, JUND, KCNA4, KCNA5, KCNJ11, KCNMA1, KCNQ1, KEAP1, KHDRBS1, KHSRP, KIT, KLF10, LAMP1, LGSN, LMNA, LOX, LRRFIP1, LTC4S, LXN, MAOB, MAP2K1, MAPK1, MAPK14, MAPK3, MAPK7, MAPK8, MCL1, MDM2, METAP2, MGAM, MMP10, MMP2, MMP9, MPO, MT-CYB, MT-ND2, MT-ND5, MTOR, MYC, NCOA2, NFE2L2, NFKB1, NFKBIA, NOS1, NOS2, NOS3, NOX4, NPC1, NQO1, NR1H3, NSG1, NTRK1, NTRK2, NUP62, ODC1, OGG1, OLR1, PAPPA, PARP1, PDE4A, PECAM1, PIK3CA, PIK3CB, PIK3CD, PIK3CG, PIK3R1, PKD1, PLAT, PLAU, PMAIP1, POLD1, PON1, PPARA, PPARG, PPARGC1A, PRDX2, PRKAA1, PRKAA2, PRKAB1, PRKAG2, PRKCA, PRKCB, PRKCD, PRKD1, PTEN, PTGES, PTGS1, PTGS2, PTK2, PTPN1, PTPN11, PYGO1, RAPGEF3, RASA1, RELA, RPS6, RUNX1T1, RUNX2, S1PR1, SCARB1, SCN5A, SELE, SELP, SIRT1, SIRT2, SIRT3, SIRT7, SLC1A3, SLC2A1, SLC2A4, SMAD2, SMAD4, SNAI2, SOD1, SOD2, SPARC, SPHK1, SQSTM1, SRC, SREBF1, STAT1, STAT3, STAT6, STXBP1, SULT1E1, SYK, TBC1D9, TCEAL1, TEP1, TFAM, TGFA, TGFB1, TGFB2, TLR4, TNF, TNFRSF10A, TNFRSF10B, TNFSF10, TP53, TPT1, TRAF2, TXN2, UCP2, USP10, UTRN, VAMP5, VAV1, VCAM1, VEGFA, VIM, WNT1, XBP1, XDH, XIAP, XRCC6, YARS1, YARS2, ZMPSTE24

Column: mmc2.xlsx-Sheet1-Unnamed_3
Genes (39): ADIPOR1, AGT, AR, BSG, CAMK2G, CD28, CS, CYP1A1, DES, ESR1, ESRRA, FAS, FLT1, GAA, GCH1, GLUL, GPX4, KCNA5, KCNJ11, KCNMA1, MGAM, NOS1, NOS3, NQO1, NR1H3, PDE4A, PPARGC1A, PRKAA2, PRKCA, RAPGEF3, S1PR1, SELP, SIRT3, SLC2A4, SOD2, SQSTM1, TNFSF10, VEGFA, XDH
